Paper: PMC11824224
Source: Rummagene, which extracts columns of genes from supplementary tables. Genes are given as human symbols even where the study used another organism, and not in the table's order.

Column: cbr.2024.0066.nxml-Table_1-Target_s
Genes (8): FOLR2, FTCD, GRIK2, GRIP1, SLC14A2, SLC46A1, SLC7A11, TMEM213

Column: cbr.2024.0066_supp_tables.pdf-0-Gene_Name
Genes (43): AAK1, ABCC1, ABCC6, ACP3, ACVR1, ACVR2A, ADAM10, ADAM17, ADAMTS1, ADIPOR1, ADIPOR2, CALCRL, CASR, CCKAR, CCR2, CCR5, CD81, CFTR, CHRM1, CHRNA7, CNR1, CPA1, CPB1, CPB2, CPM, CPTP, CXCR4, DLG4, DRD2, DRD3, DUOX1, EDN3, EDNRB, ENPEP, EPHB2, FAM20A, FFAR1, FOLR1, FURIN, GABBR1, GRIA1, GRIA2, GRIK1

Column: cbr.2024.0066_supp_tables.pdf-1-GRIK2
Genes (32): GRIN1, GRIN2A, GRIN2B, INSR, ITGAL, KDR, LCN2, LNPEP, LTB4R, LTF, MELTF, MMP13, MMP3, MMP7, MTNR1A, NAALADL1, NPY1R, NTRK2, OSTM1, PTGER3, PTH1R, PTK2B, SIGMAR1, SLC9A1, SMO, SORT1, TACR1, TCN1, TFRC, TMPRSS15, TRPV1, ZG16B

Column: cbr.2024.0066_supp_tables.pdf-2-Unnamed_1
Genes (36): AMTN, AMY1A, AMY1B, AMY1C, C1QTNF3, C5orf46, CCL28, CD164L2, CEACAM6, CHRM1, CHRM3, CHST9, CLDN17, CST1, CST2, CST4, CST5, CXCL17, CXCL5, DEFB1, DEFB103A, DNASE2B, ELAPOR1, FAM3D, FBN3, FDCSP, GDF5, GGTA1, HTN1, HTN3, IGFL1, IVL, KLK12, KLK15, SPINK6, TESC

Column: cbr.2024.0066_supp_tables.pdf-3-IGLJ1
Genes (34): LRRC26, LTF, LYZ, MELTF, MIA, MMP3, MUC16, MUC5B, MUC7, NCMAP, NUCB2, ODAM, OPRPN, PIP, PLPP2, PRB1, PRB2, PRB3, PRH2, PRR27, PRR4, RNASE8, SCGB1C1, SCGB3A1, SLPI, SMR3A, SMR3B, STATH, TACSTD2, TFF3, TPD52L1, VWDE, WFDC2, WNT5A

Column: cbr.2024.0066_supp_tables.pdf-4-Gene_Name
Genes (46): FOLR1, FOLR2, FTCD, GRIA1, GRIA2, GRIA3, GRIA4, GRID1, GRID2, GRIK1, GRIK2, GRIK3, GRIK4, GRIK5, GRIN1, GRIN2A, GRIN2B, GRIN2C, GRIN2D, GRIN3A, GRIN3B, GRM1, GRM2, GRM3, GRM4, GRM5, GRM6, GRM7, GRM8, IZUMO1R, SLC17A6, SLC17A7, SLC17A8, SLC1A1, SLC1A2, SLC1A3, SLC1A4, SLC1A6, SLC1A7, SLC25A12, SLC25A13, SLC25A18, SLC25A22, SLC38A6, SLC46A1, SLC7A11

Column: cbr.2024.0066_supp_tables.pdf-5-FOLR3
Genes (6): GNMT, MTHFS, NAALAD2, NAALADL1, NAALADL2, SLC19A1
